Paper: PMC8029696
Gene lists read by software from the paper's tables and supplementary files (Rummagene). Names were converted to human gene symbols, whatever the organism studied; row order is not kept.

Column: peerj-09-11219-s005.xlsx-Supplementary_material_5-Table_S5_The_detailed_information_of_the_co-expression_analysis
Caption: co-expressed with BOP1 (∣correlation coefficient∣＞0.6, P＜0.001, Fig. 8). The co-expression analysis is shown in **Table S5**  The detailed information of the co-expression analysis  Click here for additional data file
Genes (5): CELF4 NOVA1 PPARGC1A PPARGC1B RRS1

Column: peerj-09-11219-s005.xlsx-Supplementary_material_5-Unnamed_1
Genes (16): AFF3 BOP1 CPEB1 CPEB3 DZIP1 ELAVL4 ENOX1 LRRFIP2 LUZP4 RAVER2 RBFOX3 RBM20 RBM47 RBPMS2 SAMD4A ZCCHC24
